Source: Rummagene, which extracts columns of genes from supplementary tables. Genes are given as human symbols even where the study used another organism, and not in the table's order.

Genes (41): C3 MAN1A1 PIGR PGLYRP2 EGF NAGLU EFEMP1 LCAT SERPINA5 CTSA SERPING1 NEU1 CLU CEL ACTB ZG16B AHSG ITIH4 VASN GLB1 HYAL1 DCXR GAPDH TPP1 PROZ GM2A GSTA1 ALDOB LRRC15 NID1 PCDHGC3 KNG1 PGAM2 OLFM4 APOE PGLS QSOX1 CPN2 C4B ALB B4GALT1
Column: srep36331.nxml--Unnamed_0
Caption: raw data were searched against a human database and forty-nine proteins, as listed in **Table 2**  Table of proteins considered significant hitsGLUCOSE METABOLISM16 proteinswhen no gene symbol is found, gene number it is similar to is denoted by*GAA*CTSAHYAL1GLB1NAGLUNEU1PGAM2PGLSALDOBDCXRB4GALT1GAPDHMAN1A1CPN2GSTA1LIPID METABOLISM6 proteinswhen no gene symbol is found, gene number it is similar to is denoted by*ASAH1*GM2AAPOECELLCATIMMUNE RESPONSES10 proteinsC3C4BKNG1SERPING1TPP1OLFM4PGLYRP2CLUOTHER17 proteinswhen no gene symbol is found, gene number it is similar to is denoted by*ALBNID1ACTBEFEMP1EGFLMAN2*QSOX1PIGRAHSGSERPINA5PROZITIH4VASNLRRC15ZG16BPCDHGC3

Paper: PMC5090863
